Paper: PMC13677083
Source: Rummagene, which extracts columns of genes from supplementary tables. Genes are given as human symbols even where the study used another organism, and not in the table's order.

Column: AJI-96-e70335-s001.docx-1-GENE
Genes (32): AKT1, CCL2, CD80, CSF3R, CXCL12, FAS, HPRT1, IKBKB, IL10, IL6, IL6R, JAK2, JAK3, LIFR, MAP2K1, MAPK1, MAPK14, MAPK3, MAPK8, MTOR, MYC, NFKB1, NFKBIA, OSMR, PIAS3, RAC1, RELA, STAT1, STAT3, TLR4, TNFRSF1A, TNFRSF1B

Column: AJI-96-e70335-s001.docx-3-Gene
Genes (19): AKT1, CD80, CXCL12, IL10, IL1R1, IL2RA, IL6ST, JAK2, JAK3, MAPK1, MAPK14, NFKBIA, OSMR, PIAS3, RAC1, RELA, STAT1, STAT3, TNFRSF10B
